Paper: PMC12374273
Source: Rummagene, which extracts columns of genes from supplementary tables. Genes are given as human symbols even where the study used another organism, and not in the table's order.

Column: 12866_2025_Article_4216.nxml-Table_2-Serogroup; 12866_2025_4216_MOESM5_ESM.xlsx-wzy-Supplementary_file_Table_S5_The_genetic_information_of_wzy_genes_predicted_in_the_K_antigen_genetic_region_of_155_V_alginolyticus_strains
Genes (27): KRT40, KRT25, KRT34, KRT26, KRT4, KRT32, KRT38, KRT27, KRT10, KRT1, KRT7, KRT15, KRT39, KRT18, KRT37, KRT19, KRT5, KRT23, KRT17, KRT16, KRT9, KRT20, KRT24, KRT14, KRT36, KRT3, KRT31
